Paper: PMC11407848
Source: Rummagene, which extracts columns of genes from supplementary tables. Genes are given as human symbols even where the study used another organism, and not in the table's order.

Column: 10-1055-s-0042-1758820.nxml-Table_1-Affected_gene
Genes (6): KNG1, ANGPT1, PLG, F12, MYOF, HS3ST6
